Gene lists read by software from the paper's tables and supplementary files (Rummagene). Names were converted to human gene symbols, whatever the organism studied; row order is not kept.

Genes (14): PLCG2, PILRA, BIN1, SORL1, APP, CR1, PSEN1, CASP7, ADAM10, RIN3, APOE, MS4A6A, PICALM, ABCA7
Column: ALZ-21-e70277.nxml-TABLE_3-Gene

Genes (9): PSEN1, MS4A6A, BIN1, PICALM, ADAM10, PLCG2, RIN3, CASP7, APP
Column: ALZ-21-e70277-s002.pdf-23-Unnamed_6

Genes (7): SORL1, APP, ADAM10, PICALM, PSEN1, RIN3, SPI1
Column: ALZ-21-e70277-s002.pdf-24-Unnamed_8

Genes (5): ADAM17, ANK3, AGRN, ACE, ADAMTS1
Column: ALZ-21-e70277-s002.pdf-25-Gene

Genes (8): CD2AP, ANKH, BLNK, BCKDK, CCDC6, ANK3, CASS4, APH1B
Column: ALZ-21-e70277-s002.pdf-26-ANK3

Genes (9): DOC2A, CD2AP, CTSH, ECHDC3, EED, COX7C, CLNK, CD33, EPDR1
Column: ALZ-21-e70277-s002.pdf-27-CD2AP

Genes (6): HLA-DRB1, EPDR1, HAVCR2, FOXF1, HLA-DQA1, FERMT2
Column: ALZ-21-e70277-s002.pdf-28-EPDR1

Genes (5): IDUA, ICA1, INPP5D, IL34, JAZF1
Column: ALZ-21-e70277-s002.pdf-31-ICA1

Genes (5): JAZF1, MADD, KLF16, LILRB2, MINDY2
Column: ALZ-21-e70277-s002.pdf-32-JAZF1

Genes (6): MS4A4A, MYO15A, NTN5, NCK2, MME, MS4A2
Column: ALZ-21-e70277-s002.pdf-33-MME

Genes (9): RABEP1, SIGLEC11, PRDM7, PLEKHA1, SCIMP, RBCK1, RASGEF1C, RHOH, PRKD3
Column: ALZ-21-e70277-s002.pdf-34-NTN5

Genes (9): TNIP1, SPPL2A, SORT1, TSPAN14, TPCN1, SLC24A4, TREML2, SNX1, TMEM106B
Column: ALZ-21-e70277-s002.pdf-35-SIGLEC11

Genes (6): TSPAN14, TSPOAP1, USP6NL, UMAD1, PTGDR, UNC5CL
Column: ALZ-21-e70277-s002.pdf-36-TSPAN14

Genes (18): HUNK, PCNX1, PRR5-ARHGAP8, ITPR2, KCNH7, CNBD1, ERO1B, RABGAP1, ADD3, LMNTD1, PRPSAP1, CA10, CLIC4, ZBTB44, LHFPL6, NTM, LATS2, RORB
Column: ALZ-21-e70277-s002.pdf-42-Unnamed_3; ALZ-21-e70277-s002.pdf-79-Unnamed_3

Genes (5): RFC2, HPS3, KRT13, MTMR2, KNSTRN
Column: ALZ-21-e70277-s002.pdf-76-ENSG00000162068; ALZ-21-e70277-s002.pdf-76-NTN3

Genes (9): RAI14, SLC17A6, WNT3, DMXL1, GLB1, MICA, AGTPBP1, DLGAP2, ZBTB7C
Column: ALZ-21-e70277-s002.pdf-77-Unnamed_4

Genes (18): LATS2, ARHGAP8, LHFPL6, RABGAP1, HUNK, ZBTB44, CA10, NTM, PRPSAP1, ADD3, KCNH7, CLIC4, ERO1B, CNBD1, LMNTD1, RORB, PCNX1, ITPR2
Column: ALZ-21-e70277-s002.pdf-78-Unnamed_3

Paper: PMC12173831
